Gene lists read by software from the paper's tables and supplementary files (Rummagene). Names were converted to human gene symbols, whatever the organism studied; row order is not kept.

Genes (10): AKT1 AR EGFR ESR1 MAPK1 PIK3R1 PTPN11 RXRA SRC TNF
Column: 210_2024_Article_3464.nxml-Table_2-Target

Genes (276): ABCB1 ABCC1 ABCG2 ABL1 ACACA ACACB ACHE ACP1 ADORA1 ADORA2A ADRA2A ADRA2C AHR AKR1A1 AKR1B1 AKR1B10 AKR1C1 AKR1C2 AKR1C3 AKR1C4 AKT1 ALDH2 ALK ALOX12 ALOX15 ALOX5 ALOX5AP AMY1A AOC3 APEX1 APH1A APH1B APP AR ARG1 ASAH1 AURKB AVPR2 AXL BACE1 BCHE BRD2 BRD3 BRD4 C5AR1 CA1 CA12 CA13 CA14 CA2 CA3 CA4 CA5A CA6 CA7 CA9 CAMK2B CCNB1 CCNB2 CCNB3 CD38 CDC25A CDC25B CDC25C CDC7 CDK1 CDK2 CDK5 CDK5R1 CDK6 CES1 CES2 CETP CFTR CHRM2 CNR1 CNR2 CSNK2A1 CTRC CTSK CXCR1 CYP17A1 CYP19A1 CYP1B1 CYP2C19 CYP51A1 DAPK1 DHCR7 DRD2 DRD4 EGFR EPAS1 EPHX1 ESR1 ESR2 ESRRA F2 F2R FAAH FABP1 FABP2 FABP3 FABP4 FABP5 FDFT1 FFAR1 FLT1 FLT3 FNTA FNTB G6PD GABBR1 GABRA1 GABRA2 GABRA3 GABRA5 GABRB2 GABRB3 GABRG2 GCGR GCK GLO1 GLRA1 GPBAR1 GPR35 GRIN2B GRK6 GSK3B HMGCR HRH3 HRH4 HSD11B1 HSD11B2 HSD17B1 HSD17B2 HSD17B3 IGF1R IL2 IMPDH2 INSR ITK JAK1 JAK2 KDM4E KDR KIF11 KIT LIMK1 LIMK2 MAOA MAP3K5 MAPK1 MAPT MCHR1 MDM2 MET MGAT2 MGLL MMP12 MMP13 MMP2 MMP3 MMP9 MPG MPO MTNR1A MTNR1B MYLK NCSTN NEK2 NEK6 NLRP3 NMUR2 NOS2 NOX4 NPC1L1 NPY2R NPY5R NQO2 NR1H2 NR1H3 NR1H4 NR1I3 NR3C1 NR3C2 NUAK1 OXTR PARP1 PARP2 PDE10A PDE4D PDE6D PDGFRB PFKFB3 PGR PIK3CG PIK3R1 PIM1 PKN1 PLA2G1B PLA2G2A PLK1 POLB PPARA PPARD PPARG PRKCA PRKCD PRKCH PRKCQ PSEN1 PSEN2 PSENEN PTAFR PTGER1 PTGER2 PTGES PTGIR PTGS1 PTGS2 PTK2 PTPN1 PTPN11 PTPN13 PTPN2 PTPN6 PTPRC PTPRF PTPRS PYGL QPCT RARA RARB RARG RBP4 ROCK1 ROCK2 RORA RORC RPS6KA3 RXRA RXRG SAE1 SCD SERPINA6 SHBG SHH SIGMAR1 SLC22A12 SLC6A15 SLC6A2 SLC6A4 SLC6A9 SQLE SRC SREBF2 SYK TAS2R31 TBXA2R TBXAS1 TERT THRA THRB TLR9 TNF TNKS TNKS2 TOP1 TOP2A TTR TYR UBA2 UGT2B7 VDR XDH YES1
Column: 210_2024_3464_MOESM2_ESM.docx-0-Target_symbol

Genes (122): ABCB1 ABL1 ACACA ACHE ADORA1 ADORA2A AHR AKR1A1 AKT1 ALDH2 ALOX12 APEX1 APP AR ARG1 BACE1 BCHE BRD2 BRD4 CA2 CCNB1 CD38 CDK1 CDK2 CDK5 CDK5R1 CDK6 CES1 CFTR CNR1 CNR2 CTSK CYP17A1 CYP19A1 CYP1B1 CYP2C19 DAPK1 DRD2 DRD4 EGFR EPAS1 EPHX1 ESR1 ESR2 FAAH FABP3 FLT1 FLT3 GLO1 GPBAR1 GRIN2B GSK3B HMGCR IGF1R IL2 INSR JAK2 KDR KIT MAOA MAPK1 MAPT MDM2 MET MMP12 MMP13 MMP2 MMP3 MMP9 MPO MYLK NCSTN NEK2 NLRP3 NOS2 NOX4 NR1H2 NR1H4 NR3C1 NR3C2 OXTR PARP1 PDE4D PDGFRB PGR PIK3CG PIK3R1 PLA2G1B PLA2G2A PLK1 POLB PPARA PPARG PRKCA PSEN1 PSEN2 PSENEN PTGS2 PTPN1 PTPN11 PTPRC RARA RARB RARG RBP4 RPS6KA3 RXRA SHBG SHH SIGMAR1 SLC6A2 SLC6A4 SRC SREBF2 TERT THRA THRB TLR9 TNF TTR UGT2B7 VDR
Column: 210_2024_3464_MOESM4_ESM.xlsx-Table_S4-Supplementary_Table_S4_The_nodes_in_the_compound-target_network; 210_2024_3464_MOESM4_ESM.xlsx-Table_S4-Unnamed_2; 210_2024_3464_MOESM5_ESM.xlsx-Table_S5-Unnamed_1

Genes (8): AKT1 AR EGFR ESR1 MAPK1 PIK3R1 PTPN11 SRC
Column: 210_2024_3464_MOESM10_ESM.docx-0-Receptor; 210_2024_3464_MOESM11_ESM.docx-0-Receptor

Paper: PMC11978554
